Paper: PMC7648629
Source: Rummagene, which extracts columns of genes from supplementary tables. Genes are given as human symbols even where the study used another organism, and not in the table's order.

Column: 41598_2020_Article_75887.nxml--Unnamed_0
Caption: into 10 different folds. Total 10 runs were required to perform tenfold CV. Both, ResNet-**5**  Results (in F1 score) of teeth recognition after applying candidate optimization algorithm for tenfold cross validationOriginalK1K2K3K4K5K6K7K8K9K10Average
Genes (7): KRT1, KRT10, KRT3, KRT4, KRT5, KRT7, KRT9
